Paper: PMC11821978
Gene lists read by software from the paper's tables and supplementary files (Rummagene). Names were converted to human gene symbols, whatever the organism studied; row order is not kept.

Column: fimmu-16-1538071.nxml-Table_2-Proteins
Genes (14): CAB39, CKAP2, DEPDC1B, DPP4, MRPL44, ORMDL2, PARP1, PARP11, PDPK1, POLD4, TCP11L2, TIPARP, TMEM187, WSCD1
